Paper: PMC9273953 (part 2 of 2)
Source: Rummagene, which extracts columns of genes from supplementary tables. Genes are given as human symbols even where the study used another organism, and not in the table's order.

Column: DataSheet1.xlsx-Supplemental_Table_7-Unnamed_2
Caption: Click here for additional data file
Genes (1235): CSNK1G3 CYP4V2 HMCN2 GGT7 PRDX2 KDM4C NRP1 N4BP2L2 NCKAP5 FAM222B PYROXD2 ZNF383 FUBP3 LRCH2 BICD1 EP300 EIF3A SMAD5 ARMCX1 DPH6 UNG MEIS1 BAZ2B ZNF568 DCTN2 ELN KPNA5 ZNF737 METTL4 S100A4 CALM3 EID1 RTL8C TMEM254 C1QTNF7 PPL NDUFAF6 ZNF654 TC2N ACADM NAALADL2 SPATA20 SNAP29 TMEM94 EPDR1 MIDEAS CREBL2 PICK1 PCDH9 AP3B1 DIP2A LUC7L PUM2 MAF RFTN2 DENND4C SESN3 NFATC2IP DYNC2LI1 BCLAF3 CD163L1 AMDHD2 ATE1 JRK TAB1 TUT4 INVS PPARD SPG7 UBAP2 SMIM7 KLHDC2 STX2 TOB1 HLTF GPALPP1 GALT ZBTB38 PPM1M MANBA SART1 KIAA0825 XPC BCL2L2 ZSCAN2 MIA3 NDC80 RHOBTB1 MBP PEG3 RFX5 MMP23B ZNF148 CACNB1 USF3 CPLX1 CLEC3B FBXO7 ZFP14 ZNF117 THNSL2 BIN1 TBC1D8B ACE MMP28 CCDC106 BTN3A3 ERAP1 ZNF721 CDK11B MAP4K5 SLC27A1 PAN2 CUX1 HOXB3 ZNF436 ANKRD6 KCTD7 ADD3 FNIP1 TMEM54 FLCN MMP24OS CHD4 ITGB4 SYTL4 DDX42 ZCRB1 PI4KB MON2 ZMYM4 KLHL22 FGF12 CNOT6L FBLN2 DDX17 ANXA9 ZNF189 GIGYF2 TNXB BBX IL11RA SEC31A RAB22A DENND2A RPS6KC1 PBX1 WDR20 AR ZNF397 ZNF564 CD36 BRD10 EP400 WBP1 SNUPN FCGRT LENG8 AFDN ZNF490 SLF2 ZFTRAF1 TRIM41 NEGR1 RBM6 NSRP1 RNASEH2A PNISR ABHD14A NR1D1 ZFP41 ZNF514 HSD17B6 ZNF852 ICE1 SDF4 TMEM143 SNRPN CMKLR2 KDM2A ATG10 KIZ RTF1 PDE11A SHPRH PATZ1 SCN1B MEST ZNF844 TNRC6B FZD4 PHKB FAM204A PNPLA7 FSTL1 ZNF510 SMIM19 TBL1XR1 UBN2 COL14A1 LTBP4 FAHD2A DVL2 CPLANE1 DCAF6 ATM KIAA1143 VPS13C BRD7 ZNF776 FLRT2 TRIM68 KLF4 NPIPB13 CLCN6 CRIP1 TRIM56 RRAGB RCBTB1 TBC1D3L TRPV1 MICU3 ELAPOR1 TCF4 ZNF415 FABP4 BCAS3 PARP16 PARL MTMR11 ANXA11 COG5 GET1-SH3BGR FRMD3 PIK3R1 LRP10 TMEM200B LRBA RNF146 PDE4A SPECC1L NDUFB10 FBXL7 UBR5 LDLRAP1 SPG11 FBXO25 NOVA1 RALGPS2 CRAT CYBRD1 GTF2IRD2 HDLBP IDE TMEM135 FER1L5 ALG13 EPHB6 AIDA NDRG2 ZNF440 TLE5 TPCN1 USP48 GATAD1 FLYWCH1 HNRNPA1L2 YIPF4 ARID4A TMX4 RALGAPB DZIP1 PHF3 CEP85L CPSF2 DPF3 ZFP28 FMR1 CCPG1 NHS PAK3 DTX3 RNF20 VTI1B MAGI3 CDK13 BTRC AGAP4 ZMYM2 DPYSL2 RUNX1T1 FGGY PDCD7 CAPN5 AKAP10 ZSCAN12 PLEKHM3 PHAX RERE TTC3 PTPN12 SCAMP1 CYB5R3 PHF12 SIRT3 YEATS2 GABRR1 EBF1 MYO5C BNIP3L TBCK DRC9 DNMT3A H1-10 ZNF680 KAT2B ZNF717 NEURL1 STX7 USF2 SRRM1 ZCCHC7 ZNF451 NBPF12 CEP295 GOLGB1 MXD4 POM121C TAF1 GAL3ST4 MVB12B ZNF439 ZSWIM7 EPB41L2 CTTNBP2NL ZNF587 ACAD11 MAP3K3 CENPC ST3GAL5 YTHDC2 TMEM14A TTC9C YPEL3 EVL CEBPZOS ZNF346 ADGRL1 PI16 MFSD11 IGFBP6 LSP1 CALCOCO2 MINK1 SNX29 LRRC1 CRTAP ACAP2 ACOX1 ARMC9 SETBP1 ZRANB2 TCP11L2 GLP2R FRA10AC1 CREBRF MVB12A LDOC1 LAMA4 ACTR3C LHPP ANKRD16 ZNF280D TPTEP2-CSNK1E RNPC3 APBA1 MANSC1 LCA5 CRBN NBPF10 DDAH2 IL17RC CARD6 PAN3 MYL5 KANSL1L ZNF577 SNRNP70 NLRP1 GON4L ZBTB16 CREB1 APPL2 RBM12B CCDC191 TNFSF12 CPB1 LANCL1 AKAP7 ALS2CL KANSL3 ELAPOR2 TBC1D5 PLVAP EPS15 XPA DOCK1 NPIPB12 SLC25A35 ZNF780B SLC25A27 FHIT TAF1C ZNF251 LRIG3 GGPS1 ZNF445 USP4 RABL2A ZNF727 BCAM MAPK9 RNF170 SEPTIN10 CAMKK1 TCEANC2 MEGF6 TRMT2B SLC2A4RG LRRC17 KCNAB1 JDP2 RPS6KB1 CTNND1 FNBP1L LOC102723382 OARD1 POU6F1 AKAP12 KIF3A ADAMTS10 ZSCAN25 LMF1 SMG1 TXNL1 ANKRD44 ZNF354B GLB1L CCS HFE NEIL1 POFUT3 HOXA4 ATF7 SIDT2 GSR BROX EFCAB7 SF3B2 KIF16B MAML2 SCMH1 KLF3 NCOA6 NYNRIN RORA ZNF462 ADAMTS16 PRELID2 FAM229B ACSS3 ZNF449 SCAF8 SRGAP2B MLLT10 MBD5 MARK1 TMEM106B TMEM234 CNOT4 ALMS1 SLC5A4 WFDC1 FAM13A SAP18 H2AC6 ZNF665 DIDO1 TPCN2 SENP6 NSD2 SRRM2 ZBTB41 LAMA5 CDH12 PAPLN DNASE1L3 ULK1 PELI2 ZEB1 C1QB ARFGEF2 ADGRD1 NEK1 CACNB2 MOCOS R3HDM2 SLC9D1 BTBD7 BBS5 DYNC2I1 ZC3H13 NOL3 ZFP62 EHBP1 FOXRED2 CRYZL2P-SEC16B PRRT2 ZNF18 TMEM131 EPHA3 MTMR10 ARHGAP42 DDR2 OSBPL10 IK CD248 TRIM74 ERCC6L2 BGN MAPDA PHC3 ANKIB1 TNKS AKT2 SERTM1 RNASE1 EIF5B UVSSA CD99 MATN2 LRRC27 PIR FGD6 ZNF487 LAMA3 SP140L ADRB2 ARPIN SLC6A16 STAB2 HTATSF1 CTSG ATAD1 ABTB1 CRTC3 CCDC186 CGNL1 SELENBP1 FBN1 ZNF227 TCF7L2 DDI2 OGT IFT38 MIER1 SLC25A36 RABEP1 RASSF9 ZHX1 ARID1B HNRNPUL1 NHLRC2 ZNF655 CECR2 S100PBP RBSN HSD17B14 FTH1 NFRKB RARG USP34 MGMT TAF3 SPEN MPHOSPH8 ATRX EPHX2 ADGRL3 ZNF521 SKAP1 CEP112 CHID1 NKTR CX3CL1 SERF1B NPR2 ZNF544 UBXN7 SH2B1 ZSCAN26 ZFP30 SOX13 H2AC7 IP6K2 SIRT2 ADAMTS5 SMIM17 VSTM4 PDK2 PRKACA LTBP2 ZNF790 LDB1 RSF1 SOS1 BBS1 THUMPD1 PTPRS MMRN2 CLEC2D HDGFL2 QRICH1 ZNF880 ACCS CHKA SHROOM4 IFT172 ARNT ARB2A SCAF4 ARHGAP12 MSRB2 EFCAB14 HOXA6 CBFA2T2 RAD21 AMZ2 DCP2 PTPRB TACC2 BRD3OS PROSER3 NDE1 BAZ1B MAPRE2 GTF2IRD2B THAP6 ZNF345 ZFX ITM2A BEX3 PPP1R3E DDB2 ZNF84 ZKSCAN1 ENOX1 CYP4X1 STARD9 PCSK5 GRAMD2B EXOC6B ATOSA FBXO4 DNMBP APCDD1 ZBTB37 MAP2K5 SIN3B NBPF11 ZBED11 TBC1D15 RNF168 KIAA1328 RGS5 AAMDC TMCC1 CEP295NL RXRB NUP214 OMD ZMYM6 MUSTN1 WAC TASOR PACS2 CPT1A SPAG7 PAMR1 GRID1 ZNF808 RBM41 VEGFB KLF8 EXOC1 TBC1D12 AUTS2 CSAD HOXA3 FECH MBTD1 TRIM9 TTC21B SANBR USP40 ZNF260 URI1 USP33 ANKRD36 RTL8A MIMS2 ULK2 EGFL8 CBLN1 RBFOX2 TIMM23B MFAP4 CYB5D2 SENP7 ZNF76 APLP2 SNCG NADK2 PRICKLE2 ZDHHC14 CLEC10A LOC101929937 SETDB2-PHF11 ABLIM3 AGAP9 TMEM44 ZNF585B PLA2G4A ADIRF SYNE3 CENPP SPDYE1 PCNT ZFP90 PDZD2 ATF7IP HOXA11 VPS4B ZNF10 CAMLG BPTF SMCHD1 TACC1 TCAF1 POLK ATXN7L1 TDRD3 H2BC21 SWT1 ASB3 LGI4 PRDX6 CIPC WDSUB1 ZBTB20 YTHDC1 ASAP3 ANLN ZNF135 METTL15 LAMA2 UNC45A CTCF CRADD INO80B RBMS3 PLCXD3 DGLUCY ZC3H4 ZNRF3 ZNF573 ABCA8 SALL2 CCDC122 FAM185A CNPY3-GNMT GPR21 BTN3A1 KIF3B BSDC1 RNF207 PRR12 PLN SKA2 SDCCAG8 FN3K PABIR1 CTTNBP2 GDF11 EEF1AKMT2 SLC25A12 RUFY3 PRICKLE1 ING4 XPNPEP3 HEXIM1 CROCC OCEL1 ADNP CAST TRERF1 TRANK1 ZNF70 ZNF512B WDTC1 ATL2 USP24 SLC35E2B TAOK1 POLR2J3 MTURN CIRBP GRIK5 CFAP92 FBXO10 SP2 WDR48 NFATC3 GPATCH8 PLPP7 ALDH6A1 ETFB ZNF512 CDYL EFHC1 TBC1D3K INTS6L SPRED2 CHKB PLEKHG3 TSC22D3 ZMYM3 LEO1 DET1 ARHGAP11A TBCCD1 EPB41 ARHGAP33 NBPF1 LRRC37A NTAN1 DPEP2 CHURC1 XRN1 SVEP1 GCH1 TOGARAM1 DZIP3 WDR6 BBS9 DENND6B GPATCH2 ZNF221 GRB10 KLHL27 ZNF664 SNX33 CYP20A1 LRRN4CL B3GNT9 ESR1 TIMM10B PIK3CB MBD6 CASC3 TTLL5 MAP7D3 ANKRD36C IFT140 MIGA1 TRIM17 PRIMPOL BSG ZNF621 DYNLL2 STOX2 PDE4D PARG LHFPL3 PPP4R3B CC2D2A STX16 F8A1 AGAP6 VIRMA PLAAT3 DHRS1 ZNF805 G3BP2 HERC2 FBXW2 ORAI3 SUCLG2 NUCKS1 WWTR1 GPAM LRIG2 CD74 TMEM63A ATG2B TTN FAM149B1 LRP2 KDM3A LRRC28 GARNL3 RELCH ZNF841 ARMCX4 TIRAP MRI1 NUTM2A CEP57L1 TVP23C-CDRT4 ABCA6 GNAS WASF2 ZMYND8 ROGDI USP30 ZNF234 NSD3 DCHS1 CEP68 SFI1 ZNF337 EMILIN2 CCDC92 RANBP2 RAPGEF3 PCDH18 RHOBTB2 JUN ZNF431 ALAD ACYP1 RNASEH1 NAPEPLD UBAP1 SCPEP1 MAMSTR GPS2 SLC40A1 NAA11 SLC25A17 CHD8 PLA2G6 CTPS2 CHD2 MFSD6 MEIS2 NBN RGL1 CASP6 MDC1 AHDC1 ANKRD42 BICRAL MORC3 ZSCAN5A ACAP3 MED13 ZNF471 TCEAL4 CPE STARD5 SMIM14 RAVER2 PABIR2 NEDD4 BCKDHB OGA TPP1 SPATC1L SORBS3 EIF4G3 PPP6R3 STON1 SYNPO ZNF174 MKLN1 ANKRD11 KCNN3 IQUB UTRN FAM53B METTL26 JAG1 ACACA GOLM2 CLHC1 PLEKHH3 LOC105369669 ZKSCAN8 YY1AP1 KIDINS220 DPP8 JMY PER1 CTDSPL RILPL1 ECH1 ZNF586 AKAP6 ZBTB8A MAP1LC3A PPT2 PRRT1 KCNB1 TSPYL2 RBMS2 ZNF426 FER IQGAP3 TOR1AIP1 LUC7L2 LYRM7 NBPF3 HMCES ARMCX5-GPRASP2 LETMD1 TIA1 PCM1 SF3A2 AGO1 SNX21 GPRASP1 RHNO1 DNAJC4 GOLGA8M HPGDS CEP89 ASXL2 ZNF417 NREP COL1A1 TLCD3A ARPC4-TTLL3 APOL3 CAPRIN2 ZFYVE1 ITPR2 PPP1R3F ANKRD36B TRIM52 SMG6 EIF4EBP3 ZNF529 TOP2B SAXO6 ZNF500 DCUN1D2 ANKS1A SUN1 RCOR3 ABHD14B HIGD2A SRSF5 NCKAP5L MSRB1 ANKDD1B RAB11FIP2 NDRG3 SMARCC2 AGER PRKD3 GPR107 THRA FAN1 PRIMA1 N4BP2L1 HOXA5 MELTF PIGG ANGEL2 ZNF91 ARMC2 SIX5 HCFC2 ZNF429 NEK9 NCBP3 OXR1 DDX6 ARID2 HVCN1 HERC1 LIFR MYRIP SPDYE3 TSPOAP1 PCMTD1 ZNF780A TENT5D AMOT FRMD4A TRIM33 MSH5 MXI1 NEMP1 BCL9 SIMC1 CDAN1 PREX2 SPAG16 ZBTB46 DCAF16 ARID4B MBOAT1 CEP63 BACE1 INO80E PTPRA LRP6 PATJ SLU7 TRIM14 CYP4B1 BRD3 TATDN3 KMT2C BLTP1 ZNF609 PLA2G12A STX17 MMP24-AS1-EDEM2 TNFSF4 VIT ABHD18 MYCBP2 TRMT10B GAS1 SLC25A30 SNAPC3 ITFG2 ACIN1 RIOK3 MOK ISOC1 APLF TPRG1 APTX ABI1 TSC1 VMA22 SLC30A9 CCDC7 TACR2 LRRC37B ELK4 CNPY4 GASK1B ATXN7 SYNGR1 RGPD6 DACT2 SPRY3 ARSA FCGR2C TOB2 PRELP PTPRM CDKL1 SPATA7 IKZF5 YLPM1 TSC22D1 SH3YL1 GUCY1A1 RALGAPA1 NEK11 FBXL17 PPP1CB INTS2 ATXN3 MUC20 SDC2 SEMA3C SETD1B SOX12 HSF4 NQO1 RPRD2 SLC48A1 VMAC TNNT3 PABPC4L EVA1C CHP1 CDK12 TKFC PPIC CNPY3 XAF1 WT1 CCDC40 LY6D ETFDH KRTAP5-11 EXD3 OLFML1 RPS10-NUDT3 AFAP1L2 RO60 ZNF25 CDC26 MAPK10 SHMT1 RBM43 RNF150 HHIPL2 PTPN18 PPOX CD34 ZNF248 ZNF570 CDKL2 ZC2HC1A ESYT2 INSL6 ZNF532 ME3 TMEM273 SSBP3 PALM CHM CAMSAP2 IL16 ZNF236 DAPK1

Column: DataSheet1.xlsx-Supplemental_Table_9-Unnamed_1
Caption: Click here for additional data file
Genes (134): RNF111 EHD4 SEMA6B BCAT1 TVP23C SNAI1 TMED5 ARHGEF15 HBA2 EGR3 TNFRSF10B NANP NCOA7 BMP4 ANGPTL4 CCDC159 PHF7 RNF24 USB1 CLEC18A PLCE1 TNFRSF10D INHBB HILPDA CMIP FAM43A HBA1 SDCBP MAX PDPN ZNF821 FLT1 MLF2 PFKFB3 ALAS1 HIC1 AP4M1 MTMR6 DDIT4 CST7 PTBP3 ZNF770 PIM2 ZBTB2 IGLL5 ARHGAP26 TNFRSF10C PELI1 ADM5 FRAT2 FHL3 B3GNT5 ARL5B DOC2B RUNX2 ARF4 SNRK TCAF2 MEMO1 SNX7 SERTAD2 GOLGA8B NCOR2 SH2B2 MTPN RAB8B LRRC27 RNF138 SMAD3 PDK1 EAPP SLC39A14 TMEM167A CBLL1 CXCR2 CASP9 OTUD4 GLIS2 STX6 CAPZB SPRED1 MIDN PPP3R1 CCDC73 LONP2 PRELID3B RAB14 BHLHE40 ACER3 PITPNC1 PLSCR2 CXCR1 PGM1 BNIPL NEFL TESC TTC21A DCAF12 INPP1 GPR157 MARCHF3 IPMK NRARP SLC25A37 PELP1 MGAM DLL4 FZD8 RARA SLC2A3 RASSF1 NFE2 ARHGEF2 SLC16A3 CHD7 CUL7 ZNRF1 KCNJ2 FCGR3B CENATAC HYCC1 MIMS1 BET1L S100A12 KCNJ15 TMEM88 R3HDM4 S1PR1 SMNDC1 SELL PROK2 MPPE1 SNCA ZNF75A

Column: DataSheet1.xlsx-Supplemental_Table_9-Unnamed_2
Caption: Click here for additional data file
Genes (134): BHLHE40 RNF24 PIM2 R3HDM4 HYCC1 MPPE1 CCDC159 HILPDA HIC1 ARHGAP26 PRELID3B NFE2 CAPZB ZNF770 MGAM TMEM88 SNCA RARA NRARP GOLGA8B BMP4 RNF138 SLC39A14 PDK1 MEMO1 PFKFB3 TESC LOC100653049 ANGPTL4 OTUD4 FZD8 PPP3R1 TNFRSF10C CST7 PROK2 KCNJ2 SLC2A3 CASP9 ARHGEF15 EAPP FLT1 INHBB MIMS1 AP4M1 TCAF2 NCOR2 SLC16A3 MAX ARL5B ALAS1 SNAI1 SMAD3 CENATAC RAB8B SLC25A37 CUL7 CMIP ZBTB2 FCGR3B B3GNT5 DDIT4 KCNJ15 BNIPL NCOA7 S1PR1 GLIS2 STX6 BCAT1 CBLL1 SH2B2 SNRK DCAF12 FAM43A MTPN PLCE1 CXCR1 BET1L PLSCR2 HBA2 IGLL5 LRRC27 TVP23C SERTAD2 ZNF75A S100A12 TTC21A MLF2 USB1 EGR3 DLL4 LONP2 RASSF1 PGM1 TMEM167A PELI1 GPR157 INPP1 EHD4 TMED5 FHL3 TNFRSF10B ACER3 ZNRF1 IPMK RAB14 TNFRSF10D CHD7 SEMA6B CLEC18A ZNF821 SMNDC1 SDCBP ARHGEF2 ARF4 MIDN DOC2B NANP PITPNC1 CCDC73 SPRED1 RUNX2 PTBP3 PDPN ADM5 HBA1 PHF7 SNX7 SELL FRAT2 CXCR2 PELP1 RNF111 MTMR6 NEFL
